Paper: PMC10104878 (part 4 of 99)
Source: Rummagene, which extracts columns of genes from supplementary tables. Genes are given as human symbols even where the study used another organism, and not in the table's order.

Column: 41419_2023_5788_MOESM3_ESM.txt--Unnamed_13
Caption: on five independent GBM expression datasets for all the human TFs [33] (Supplementary Table **S2**)  Supplementary Table S2
Genes (1049): UBE2S PKP3 ICA1L HOXB8 PBK MKLN1 GLCCI1 TBL3 CRKL CHAT PFKL C14orf132 KIZ PTGER3 DCP1A FZD2 TPM4 ZC3H4 COL9A2 CHFR CLNS1A NPFF APOBEC3F DHDDS CCR1 LMX1B SCRN3 ACTL6A UTP23 PRDM12 ZNF134 KLHL26 LFNG RAD54L2 ZNF345 DYNC1LI2 NELFA CHAC2 FBXL7 ATAD2B GPATCH1 PJA2 MAP4K4 VAMP5 ZNF230 GLS TOR1AIP1 EGR2 VASH1 NCOR1 CREBBP DRD3 KCNK12 HYCC2 IQCE HEATR6 RALGPS1 ATMIN MCRS1 NDRG2 SERPINF2 MSN COLGALT1 DAAM2 TENT4B CLDN1 OR52J3 LINGO1 DCUN1D4 SP1 ZP2 PMS2 GSTCD S1PR2 METTL8 DNMT3A BOLA3 PTMA CLIP3 TRMT13 PSMF1 XYLT2 PIP4K2B VEGFA GPHN C1orf116 LEMD2 PSMB7 POLR2B KRTAP5-9 CSGALNACT1 SNED1 CHD7 TIMM8A ZCCHC14 BARX1 NANOS1 NAA16 SIX5 ZNF254 EXOSC10 CD19 TAAR5 FAU PELI1 PDCD1 PLTP PNISR CASP8AP2 EFEMP2 DHRS13 POU2F1 TRIM33 RBP3 USE1 TNRC6C GPI ZNF43 DPY19L1 FABP6 FOXD1 GSE1 MRPS10 TOX3 SSBP2 TLR3 GTF2A1 GDF9 IQGAP1 LZTS1 IKZF5 PRPF31 SPSB3 SERF2 COLEC10 NEUROD6 SLC35A1 IL11 ANKDD1A IRS2 ZNF404 UCHL5 LEMD3 IDH1 WNT16 ZNF768 TCF7L2 PPM1E CDH12 JAK1 CYP4F2 ACSM3 TARDBP COPE CS RAF1 GNA13 PYGL TNFRSF12A CERS6 TMEM270 AHCYL1 LRRFIP2 TH ENHO ZFP37 TM4SF5 WARS1 RORC U2AF2 CNBD2 ASRGL1 TM6SF1 CAPRIN2 DNMT3L DGCR6L LRRC17 GRIK5 CDK8 IL17RD STAR MMP23B SLC15A3 DCLRE1A CEP85 DENND2A MYH13 ZNF34 FBXO5 EIF4A2 IL1R1 HNRNPR ZNF17 BDNF HRH4 MTPAP PPP4R4 FAM171A1 SLC35E1 MRM2 MYG1 CHST7 AHNAK2 KRT4 MESP2 CSDE1 ACAN FADS2 EHMT2 MCU KLHL22 TET1 FGFBP2 LUC7L3 LMNA PNO1 HOXA6 ERAL1 KIR3DL3 MYO3A CHRNA2 MKRN1 TCF20 BCAM CLCN5 ERCC1 ESRRG KCTD15 ZNF675 CASKIN1 GART DDC ECI2 P2RX7 ZMYM3 NRAP C1QA SERINC3 STAT5B CEACAM1 FST MIGA1 HMGN4 DDX52 DGCR8 DCPS RPAP3 GNB1L ISCA1 GNL2 PKLR CIRBP GTF2IRD2 STMN2 DPYSL2 MCM6 MED15 CEACAM5 CRY2 GNLY PPP2R3A EFNB3 ATXN10 FGF2 GRK7 PRKACA ZBTB32 PAX2 LGALS1 STC2 SMAD5 CAMSAP1 EAPP NR2C2 SERPINA6 DNAH17 OAS1 SAFB2 NLRP3 FNDC3B SDCBP EIF2S1 ZNF432 ITGB5 TFAP2B PMPCB GTF2IRD1 GADD45G H3-3B ROBO3 PRDM9 ACSL3 MTCL2 C4BPA MDK CREB1 H3C7 NCOR2 GOSR1 ZNF304 FMR1 WDR89 ITGB7 MYNN DNASE1 ZNF532 UPF1 RBM19 FIGN NKX2-2 HOXA3 CLDN4 UGT8 SOCS3 SAG CHRNA6 NRL HAAO IFITM3 HMGXB4 F5 ATP6V1G2 ITGA2B DDX54 TCF7L1 DLL1 HOXA9 CTH ARID4B ARID1A XTBD1 KRT86 MGAT1 CLDN7 DSE CA2 ZNF318 HNRNPA1 KL LRCH2 BRD8 CADM4 CH25H GNG11 ZNF44 PUM1 GPR137 AMDHD2 TUB RIMKLB MAFF CACTIN GTPBP3 COG7 ADGRE3 CCT6A TMEM47 ZNF132 KRT24 CNPPD1 FAM204A BAALC CYP4B1 DBF4 KCNK15 TM7SF2 ALMS1 PRR3 SYNE1 SPTA1 MEGF8 YJU2B RBM5 NEUROG1 MYOZ3 GRB7 CSNK2A3 ERBB3 RBM12B UNC93A RPS6KC1 ZSCAN18 ZNF274 KREMEN2 GATA6 GTPBP8 DDX51 MAP2 FGF6 FOSL2 NR1D2 AGXT ERGIC3 SLC7A1 HSD11B1 HP1BP3 KIF3C GPR107 CACNG3 CDH22 GID8 KIAA0586 ZPBP GATA1 ZFP1 PCDHB9 SELE FKBP14 CCDC106 HOXD3 IFRD1 SSX2 DCHS1 CUX1 CA3 KDM4B KLHL15 SH3YL1 DHX57 ADRB3 NAALADL1 LIMD1 ZNF512B MED13 TANK MATN4 ZNF7 IKZF4 TMEM243 DTL ST8SIA2 ADAMTS3 NCBP1 FOXL2 ATP4A SC5D HNF4A CLK2 IGSF5 B3GNT2 SMIM3 LAMB1 B3GAT3 CTNND1 DRD4 DNAH11 ZNF587 GPR137C GRB10 CDKN2C MS4A12 CLEC3B CNTNAP1 ELMO1 ZNF8 FUT1 WTAP EEIG1 ZNF250 GNRHR GP2 ZNF493 HCN4 ETV3 QTRT1 LPA BARX2 ZNF154 SMC1A TRIB2 LLGL1 HOXD13 NHLH2 HMGB3 CDC40 DHX30 KLK14 OVOL2 ABO ASCC3 ZBTB1 GMDS ZBED8L RUNX1 ADNP DYDC2 RMDN2 PICK1 FRY SGCZ CEACAM6 ZNF32 KCNMB2 MARK1 NR5A1 CTNNBL1 ARMC6 CDKAL1 TRPS1 CASD1 CRYGD OR5D13 POLI FBXO17 KDELR1 LRRN4 ERCC6 ITFG1 ZNF20 HOXB3 CRB3 SLC2A11 KLHL20 DSEL HSPA14 UVRAG NUP160 ING4 HSPA9 MAGEA11 COMP SATB2 UGGT1 PLEKHH2 SOX9 NOTCH3 FAM184A MYH3 VIPR2 SOAT1 GRM6 ZNF446 CSNK1G3 SUV39H2 MAGI1 EFCAB14 CLEC4M CYP26A1 LGALS9 LCE1D PTGS2 TLX1 ATAD3C RND1 GPSM2 ATP8A2 FAM193A BIN1 PRKD1 EIF3D KBTBD2 CSRNP2 DTX3 NCOA6 MRPL34 GGT6 ZFHX3 FSD1 CRLS1 PRSS21 MYOF ZNF222 OSGEPL1 PLCB1 GALNT2 RETREG1 MICU1 PTPRF FNBP4 PXDN ABCC1 FNBP1 PTPDC1 OSER1 VRTN NFKB1 ARHGEF11 MYBPC1 NOVA2 MMP16 FOXF1 POLQ GPR161 SPATA6L FBLIM1 RLN1 FOXN1 PTBP2 WAS CDC34 THOC2 PUS7L HGH1 MRTFA RAB13 ADGRB2 MTARC2 GNA11 PUM3 TNRC6B TAB3 UBQLN2 KLRB1 ATF7 FGA PITX3 MAP4K3 SUPT16H HOXD11 PDE3B AMY2A HDAC6 SPRY1 CERK CCL24 MTA3 RBPJ YY1AP1 DBT PPDPF NEUROD2 HSPA1A CD79A CAPN10 MIDN KLF2 CNR2 UNC93B1 MAGED1 DVL2 CCL13 DTX2 ICAM1 TGFBI YLPM1 FZR1 CISH CD209 CYP2D6 MYH7B NDUFS8 AFTPH HTATSF1 CCDC33 DPP3 TBC1D4 NFKBIL1 NODAL NRBF2 IGF2BP1 FGB DPPA2 ILF2 NIBAN1 ARHGAP24 HTR2B PIK3R2 SPAST SMC2 CTDSP1 KRT13 MVP SAMHD1 CX3CR1 MID1 COX20 ZNF14 APAF1 SLX4 RSL24D1 PLCE1 ATP8B4 IGDCC4 CRISP3 SERP1 ENOX2 KLF9 UGT2B4 LRRC58 AGRN TLCD3A ZBTB7B ESS2 SMG8 RUNX2 SYDE1 NRF1 ZFP2 BCL11B ALKBH1 EFTUD2 INTS12 RREB1 WWTR1 SOX11 EN1 CSF3R GOLGA8A ENAH KPNA5 CORO1A OR1A1 ANGPTL3 GNAI3 DCAF17 CYP2U1 GPSM3 EXOSC1 RNF103 KYNU CDK17 PON3 GATA2 CEBPB XPO7 SETX SLC7A4 STX6 TRPV4 ACTN4 HECA SPATA2 LGALS4 RECQL4 BCL7C FRMD4A TRIM50 PARD6B CHAD USF2 BLK ANAPC5 DEPDC1 TNPO2 DRC2 KRT12 ZNF682 PLEKHG6 SLC25A37 PANK4 TRIM32 EOLA2 MORC2 STIM2 ANKIB1 SCN1B OSBPL10 AOX1 KRT37 MVB12B USP46 SHC1 TBX5 HOXC6 LSS THSD7A FOS FGD6 VPS72 IFI6 LILRB1 TCERG1L HNRNPA3 FGG CLEC16A PPM1F LATS1 PTPRJ TSR1 ADGRL1 MEOX2 TIA1 PCDH20 PELP1 CCDC6 EZH1 RUSF1 ABCF2 SMG9 RALGAPB SLC25A10 KRT18 ZFR PLEC OS9 ESRP1 GRM4 KRT7 SNRNP70 AURKC HOXC8 TASOR2 CARM1 PNPLA6 RGS1 AGTPBP1 NPRL3 HIGD2A PRRC2B MFAP2 MKNK2 CXCL6 SH3TC1 PSPC1 FAM53B ANTXR1 SYNCRIP PARG USP32 CACNA1E NUCB2 NEUROG3 ANKRD9 GAB1 SMC4 ILF3 CDC5L ARSB ZNF320 RBM14 AARS2 KIF13B HLA-DMB ZNF146 HNRNPL ASAP3 POLR1B IFI44 DRC12 BORA SUPT5H SLC6A5 PLCB3 EDNRA ABL2 TLK2 NUP50 MLC1 C19orf18 ATN1 MUC5B GEMIN4 FTSJ1 CAMSAP3 DDX46 TTLL1 SLC6A2 XRCC1 BLTP1 PAX4 LEF1 APBB3 PAF1 HABP4 HRC PGS1 ARPC5 BMP2 TBX4 RABGGTA OR5I1 DEPDC7 ZNF155 LYSET RFXANK KLK8 SRRM2 HOMER3 NRSN2 SPTAN1 MPPED2 ALS2CL MVD PON1 C1S FAM216A PTER FBXL12 MIB1 KLHL25 INTS11 NECTIN4 IFNW1 PHC1 GBF1 MECP2 PKD2 MRPS18C ZNF85 ZNF337 CTNND2 ACAP3 RNF122 EFNA3 KIAA0232 SON CSMD2 TGIF2 PLEKHG5 MTHFD1 MACO1 NTF3 HIP1 STRADA ANXA1 ZNF224 KLF6 OR51B4 MYO1E GINS4 TMEM43 CCL4 MTA1 HCN3 ARMC1 CBLC TSTD2 RGS12 RCOR1 ESAM AGO1 ANGEL1 BCKDHB RRAGB PLEKHA1 GPR18 CHRNB2 CD79B ZNF117 FLVCR2 ZNF133 CYLD LGR5 EEF2 MATN2 UNC119 EXOSC5 SMARCA4 ETNPPL SNAP23 MDC1 SIPA1L1 CPLX2 B3GNT7 PRPSAP2 ZNF45 PLA2G3 MARCKSL1 NR6A1 CTR9 COX6A2 ERLIN2 TEF RSRC2 IHO1 ZSCAN16 HOXD12 PHGDH KLK1 TRIM23 AIMP1 CELF4 ARHGEF1 FOXE3 FKTN SYT17 ANKRD17 MYLK2 FIG4 SOHLH2 CRYBG2 GNG5 FRYL SOX5 MTMR3 NEDD1 PHKB ESR1 NES PPM1G EIF2AK3 H3-3A DDX5 ARAP1 RNF111 POLG2 ZNF112 ADCY9 ARHGAP33 FBXO38 SLTM HS1BP3 BEX3 NUP153 TSPAN12 NHLH1 TUBB2B HEATR5B PPA1 TUBB2A SLC2A3 PAG1 PKN2 PHF14 HSBP1 BRD4 ZNF875 APOA2 CTPS1 ERF BBC3 FURIN CPA2 KLK6 ZNF665 KLF14 PKIA CXXC4 SIX6 ADGRV1 LCE2A AKR1E2 ETV5 PSG11 HOXC4 TBC1D1 H2AC11 HOXB13 GCM1 RPH3A NLGN4X DONSON DMTF1 TRIM28 OSGIN1 LMAN2L CACNG5 DNAH3 RANBP10 CASZ1 KDM3B RBM42 CDH20 CAPN7 ZNF576 GLMP FNDC11 PRG2 TTI1

Column: 41419_2023_5788_MOESM3_ESM.txt--Unnamed_14
Caption: on five independent GBM expression datasets for all the human TFs [33] (Supplementary Table **S2**)  Supplementary Table S2
Genes (1089): FGF4 SYT8 GPSM3 HIVEP1 DAXX CELA2A GATA3 ZC4H2 IPO8 KANSL1 WSCD1 OTULINL HEXB ZBTB44 AKR1D1 KCMF1 ZNF473 ZCCHC8 RCOR1 RSRC1 P4HA3 OSGIN1 GCN1 FASTKD1 SLC16A5 GRB7 SHBG CRYGC THSD7A DMTF1 BUD23 TMEM168 CHRND DGKI HIP1 ADGRA2 LAX1 LY75 AQP2 COP1 RASL12 ZNF20 KCNAB3 TRIP6 MT1B DGLUCY DPY19L2 ABAT P4HA2 ASB11 ZNF232 MTHFD1 UPB1 INSL6 PRDX2 EVPL LRIF1 SCAPER FLT3LG CALM1 RGS12 GJC1 HGD TFPI2 BTBD3 UTP14C BMPR1A ARHGEF1 SNRPD2 ZNF180 PGRMC1 GINS3 GSC ZNF8 OLIG2 NOXA1 DDX27 POLM TPPP2 SH2D3A DHX33 CSF2RB SLC6A20 RNF126 TGIF2 MRPL19 ZFP36L1 HNRNPR DLGAP5 NALF2 ZNF239 TRIM15 INSM1 HOXA2 AASS ZNF160 KANSL2 NEK2 EFEMP2 GPR162 EXO5 ZNF526 MYOT KLHL11 PGR C10orf95 HNRNPM BHLHE23 PPIG XPO7 DAND5 PRICKLE3 ALG6 TRIM27 KANK2 C5orf46 WDHD1 ZFP37 PAXIP1 SAE1 FZD10 AGO4 KANK3 PIMREG HEMK1 LRTM1 PDPN CCT6B MTPAP EPHA4 ARSD GTF3C3 LCOR SHB CDKAL1 DLX2 PUM2 TRIP10 STAT3 H4C6 ADD2 DLL3 DNMBP DMAC2L CCKAR PMS2 ADGRA3 SPON1 MTX1 SLC23A3 HOXC8 KRTAP2-4 IGSF5 CBX1 ADRA2C OTUD4 CASP4 CTIF CD86 EPM2A FGF21 MAPK14 PARD6A ZNF302 HSD17B11 MTMR9 CCDC120 ZNF133 BBC3 MIGA2 DRAXIN RIC3 WDR77 ZNF354A XPO4 BCL7A GPR161 ACSL6 AMY2B POLA1 DSCAM PDE6D BCOR ASIC4 TPR FAM170A ALB TNFRSF1B FANCC PIK3R2 FOLR3 SLC25A31 ZNF32 MAP4K4 BMP7 TMEM125 GANAB HOXA10 DDC DUSP15 KLHL22 PNRC2 EOGT GEMIN4 ZNF442 FLII CSNK2A1 RBM4B CIAO3 BCAS3 NEU4 FAM53B ARHGAP11A CHST13 ATF6B TMEM97 B3GNT3 ZNF420 TAF4 FLVCR2 HNRNPA3 FAM32A PGBD4 ORC6 POU2F1 TNFSF4 P2RY1 KCNH4 NFXL1 NPFF DCP1B GRWD1 HOXA3 CAMK2N2 ST14 OR2H2 DHFR2 EMSY PSG3 CCL5 GPR135 DDR1 SLCO5A1 FRMD1 RPS6KB1 HECW1 CRYAB ITGA3 LYN CUX1 FMO1 ERLIN2 ZNF7 CNTNAP1 EGR3 GSTO1 MON1B TNFRSF13B ENTPD2 B3GALT2 PLCXD3 CCL27 SMPD3 NFYB CDK4 HIF1AN CRISP2 ACTL8 NCAPD2 AAAS CASP8AP2 CEBPG DMD USF1 QTRT1 ZNF135 TLK2 TAS2R14 UBTF GCNT2 CEBPD TRAP1 UPF2 RUFY3 CLEC7A COL15A1 NCOR1 PPP1R1A SIGLEC1 FMNL2 PRPF31 C6orf47 RAPGEF1 EXOC4 MTMR2 KRT6B CCAR1 RBM5 PNISR UNC93A ARID4B MAPK8IP2 SCAF4 BRSK2 NLGN4X R3HDM2 SELPLG CAMP USF3 PLA2G3 DRD2 CYYR1 MTUS1 IGFBP1 SCRIB GBE1 ALS2CL CAPN3 SMIM8 FILIP1L VSX1 DEFA5 ZNF592 ZSCAN32 FOXJ2 SAP130 BCR THOC1 SPDEF ZNF222 NGLY1 MYH7 TMEM256 NUP42 PLEKHH2 QPCT HSD17B10 RBM22 H2AC12 IGF2BP2 CCDC63 ABHD14A ALPI BCAM ASB7 GOLGA1 GNAO1 ACTN3 CHAC2 RPL10 MMRN2 TEX29 ABCC1 TRIM10 MIA2 MAGEA12 PLA2G2F MRPS16 FOXG1 GNG5 PLS3 ASTN1 NNT KRTAP4-2 GAD2 PAFAH1B1 PGBD1 PLAG1 KCNQ2 PPP1CB KCNK9 ACY1 F7 NR4A1 GPM6A KLRG2 PGGT1B HNRNPA2B1 HOXD3 PRPSAP1 PHF14 KDELR1 ACKR5 PMAIP1 GMFG FBXO42 POLR1A EPN2 VRK3 ITPR3 MDK CRTC1 LRRC37B BACH2 PSMC2 CCDC9B CDC42EP5 TRMT1L METTL25B NOTCH2 SAFB NOS3 PKN1 APOC3 TMPRSS6 RUFY1 IFI44L FN1 ZNF638 AFAP1 NISCH CHRNA3 CACNA1E SLC26A1 CDH18 CES2 FRYL CA5A NPAS4 HOXD12 CDKN2C BRIX1 LPGAT1 KCNC2 HBEGF INTS2 ZNF235 DAO KIF1B SASS6 ORAI2 APOBEC3F TAT RPAP1 IKZF4 NTSR1 DMWD BCL11B AGPAT3 DNAH2 MCPH1 LCK HSD3B2 PRMT1 TNK2 CDX2 YWHAH ALKBH2 APOA1 TUBGCP3 LPA MACROD1 RALGAPB USP1 ITPRID2 GDPD1 MYOZ3 UNC50 LRRC40 EXOSC10 CDC25C DXO WDR73 TRPA1 SPPL2B LRRC75B CATSPER2 MDFI SIPA1L1 DIPK2A ACTR1A TRIM9 ZNF609 CCDC82 HAND1 DPF2 GTF2E1 RPP25L TNKS ALG9 ACKR3 UBQLN2 CRMP1 PCM1 RYR2 KLHL21 CC2D1A GOLGA4 CHMP2A MZF1 BAX NKAIN1 MAPK8 BCORL1 CDK19 DIDO1 KRT72 HELQ LRP6 RNF139 PTPRZ1 TESK2 POGLUT1 LHX6 DSE TGFB1I1 TPCN1 GPR85 DOCK10 RAB5C ANKRD11 ZNF440 GJB3 SFPQ ZNF124 ROBO4 FANCM H3-4 CCNT2 RASA4 OSBPL10 ZNF665 RASIP1 ABCA1 AQP1 HOXB13 ZFYVE26 TNIP1 KAT6A SALL1 ITGA7 EXO1 WNT1 RBM26 SPEN OR1G1 ETV1 PITX3 GATA4 ALOXE3 NRAP MTA1 KIFC1 ORAI3 S1PR4 FBXO5 GRM4 MAP2 PTPRC CCDC17 NR5A1 PTPN4 EP400 TMPRSS4 RAB29 TPBG MMP15 TP73 CD59 TBXAS1 MSH5 NKAIN4 EPS15 ZNF250 CRP APTX TGFBR3 MEOX2 CCDC77 TMEM94 SNRNP35 INPPL1 TBX4 TSKS PIGQ PDILT UBIAD1 POLR2J2 NAA16 CST2 CLK2 SMAD6 JAKMIP2 HMG20A HIVEP2 SACK1B RBMX ATP8B4 HOXC4 CPB2 KDM3B ELAVL3 OTC FAM110C NDUFA1 OGDHL KCNC3 DCTN1 HPD CEACAM3 CDK5RAP1 FOXC2 RNF122 EIF4E3 ICE1 NPHP4 MYO15A TAOK1 PTPRS NAT14 MXRA5 VPS11 DYNC1LI2 LMAN2L HEATR6 S100A7 SPEG ISCA1 NUBPL SEC11A CCDC33 ADO HDAC6 FOSL1 ZNF423 SLC7A7 DNAJB1 SCD5 CUL3 CD40LG GPR183 DTX4 AQR DPF1 NOS1AP SCRT1 SEC23IP DNASE2 LBP HK2 CBLC NOTCH3 CIC SLC25A13 SRRM2 TRA2B PLCE1 ZNF81 SNRNP70 ADAM28 PLAAT1 PCDHGC3 KRT13 HAUS5 GABPA ZNF415 FBXO17 ADH5 FBXL7 QTRT2 NUP62CL KLHL17 RASL11B RETREG1 EXOC6 NPC1 PCNX4 GNAS TMEM8B DMPK SEMA6D DNASE1L2 MAT2B BCAS1 GOLGA3 BAZ2A ANKZF1 KRT3 KRT37 VNN1 TCEA1 RNF220 KRT4 SP140 DCAF10 PPP1R11 ATP6V0A4 FGB PPFIBP1 SOX2 LCT IMMT ZNF254 KCNRG AKTIP PATZ1 CDC42BPB ZNF85 BIRC5 ZNF572 MAP7D3 MTHFD2L ANKRD17 BACH1 COX20 AVIL DUSP9 PPP6R2 U2AF1L4 HOXC10 OPA1 PDGFRB ZNF114 OR5A1 LINS1 NPAS2 BCKDK GPATCH1 SRGAP3 KCNJ8 DOK3 SLCO1C1 CALD1 ROBO3 SERPINF2 TCAF1 TREM2 NUP214 AP1M2 SLC30A5 HIRIP3 KHSRP IL17A SDC4 MMP16 AP2S1 TBXA2R SH3BP1 CNR1 TAF11 VAV2 NUPR1 SSMEM1 SOX4 KATNA1 ARHGDIB SERPINB13 HDX CDK11A SRSF2 TMPO NDST3 NUCLEOLIN BABAM1 TRAF4 DPAGT1 TNNT1 FADS1 PIGA CLCN2 PRR3 ACADSB EXOSC7 CNTFR EBF4 SATB2 CLASP2 CEACAM7 PCSK5 CLPB ANXA9 DHPS SOX5 CEP57 TRIM14 COX7B2 PMPCA AMN DLGAP3 BTAF1 TOPBP1 P2RX7 ARHGAP1 PAX6 CEP350 SFRP1 TIPIN BCAN APOBEC3G DIAPH1 PRODH2 KRT34 HECTD3 PLSCR1 UBE2H CHST2 RBM12 TLE1 CAPZA2 FHL2 C6orf118 CRYBG2 NDUFAF6 CLK3 CTNNBIP1 NDUFS8 SPRY2 GPR84 UQCRQ GALNT18 HNF1A ZNF493 SCNN1B GOLT1B FANCG SSH3 EHD1 MYRF MPST NIPBL PPP1R13B MRPL35 HBP1 MOGAT1 CACTIN RIPOR1 NUP35 GCHFR EDDM3A C14orf93 CTNNAL1 MINDY2 NAA15 MIB1 ERN1 PTBP2 PSMA5 PBRM1 RBM15 ENOPH1 RAP2B FOSL2 CHEK1 SOX12 TESMIN NAPA MYC TECPR2 KRTAP5-9 CAPZB NSG2 UBE2D1 PURA TLDC2 CD79A MAST1 ST8SIA2 UBE2I SIT1 IL12RB1 ZNF223 ZNF446 FAM81A LOX COG2 TAF1 FCN2 PLEC NFKBIB PGF WRN MISP CYP4F8 HCCS CHAT SUZ12 DCHS1 LRCH3 BCL11A NDUFAF7 TIMP1 EP300 TMEM154 SCN4A GP6 HRK RIC8B TM7SF2 WIZ FOXA1 ANKS1A ELN CRISP1 MAP4K3 PTPN21 CD8B TWF2 ZNF432 SIPA1L2 BICDL2 STAB2 FOXI1 DPPA4 FAM222B BAALC ART4 CMKLR2 ZNF283 TMEM255A TCL1B PLEKHA1 DSC2 MPZL1 CRYAA DZIP3 SPTA1 CHRNA10 IL7 MPPED2 FAM111A WASF1 ZNF117 LIG1 BCL2L1 EXTL2 PARP8 TYRP1 ARHGEF18 SMARCE1 CDC23 AKAP12 ZNF141 RAB33A ALAD TOR1A NXT2 APOLD1 BAG6 EREG SYTL2 TNPO2 PHETA1 ZC3H4 DNAH11 GDF11 ALDH3B2 CHDH MNAT1 VPS8 SGK3 U2SURP TBX5 ASXL2 FMR1 RORB EPHA10 WNT16 MLXIPL B3GNT7 LSM14A SELENOW EPCIP GSPT1 ARHGEF5 RBMS1 MYO1F TRIM33 JAK3 IMP4 KIAA0586 TMOD2 PRSS21 SSUH2 CCDC106 EGFL8 CRLF1 THBD PPRC1 ARHGAP4 ZNF253 CYFIP1 RNASET2 EPHB3 CCDC88A SLC16A6 ZMYM3 ACAP1 LCMT2 CACNG3 F12 ATP8B2 SP110 ARHGEF10L NCOA3 HOXD10 PCSK2 TOR1AIP2 DIS3 LDLRAD4 CCKBR OSGEPL1 INTS12 PLD2 EDNRB MAP3K15 SPATA31H1 PUM1 BCLAF1 ESRRA RIN3 CDON BARX1 CNOT3 EIF2B3 ANOS1 ORC1 N4BP3 ZNF587 STBD1 PGAP1 ANXA2 EPHA2 CDSN ATXN2L LRRC8A TPP1 AMOT HOXA11 ZNF345 CDH6 LUC7L GNAI2 ID4 ICE2 HELZ GUCY1B1 GRIA2 SEH1L OR5I1 YJU2B IL2RG PKNOX1 MOS MALL CFB COL9A3 ZNF398 ACTL6A CRX F13B TASOR ZNF318 GABRG3 ARID3A APH1A RSAD2 COPG1 FUBP3 E2F6 CD1A GIN1 GALP SLC9A5 KIAA1586 PCMTD2 TLX1 BORCS6 TBC1D22A GATA2 FGD6 PLSCR3 ZNF211 S100A2 KCNJ3 PDIA3 FGFBP3 TLE5 CKMT1A PAQR6 MECOM MEX3A DLL1 IFI16 LMBR1L FEV DAZ4 GPATCH2L MIA3 KRTAP3-1

Column: 41419_2023_5788_MOESM3_ESM.txt--Unnamed_15
Caption: on five independent GBM expression datasets for all the human TFs [33] (Supplementary Table **S2**)  Supplementary Table S2
Genes (1069): TM4SF5 BCAN SERPING1 PTAR1 ZFP1 SPOCK2 BICRA ZNF10 RCL1 ZNF609 DCLK2 FOXI1 COL9A2 DTL EGR1 MRPL22 ASGR2 ABCA1 CETN1 UGT8 HMGN1 PEX11B NKD2 SGK1 DZIP1 HPRT1 MBNL1 UBE2D1 TRMT2B SHC1 HOXD3 ZNF211 N4BP3 U2AF2 CYP7A1 PCYOX1 GPR137B FGF5 HROB HEATR1 IQSEC3 RUFY3 FOSB TCEANC2 CEMP1 SVIL TPBG JADE3 FRRS1L CRYAA KIAA1549 SLC25A42 ELOVL2 HAUS8 AGR2 VRK3 APOBEC3B SSX2 RSF1 AQP6 HUWE1 NRAP ALDOA KDM3B C1QA KYAT3 TUG1 DHX40 TSPAN32 IL32 ZNF302 PWWP2A CEP295 HOXC10 SIGLEC8 ATF3 CRKL HMCN1 PNO1 ZNF768 CEP97 HOXB3 HYCC2 BMPR1A CTNNBL1 CENATAC NMI EXOSC4 TRO SIGIRR CEP70 WNT11 LYG2 KRTDAP DOLPP1 NYNRIN FBXO42 TUT4 PHF20L1 EN2 POR RANBP6 INAVA ATF7IP PPIL2 FERMT2 SP3 FA2H PBX1 TMEM39B HOXC6 DRD4 ZNF181 PHF14 PDIK1L NAT14 ILDR1 MISP ID4 TSGA13 DNAH7 ST7 TET2 ACVR2B TMEM97 SLC16A7 NUBP2 ZNF461 PRDM12 EDN3 IRF8 CDH9 SSR1 CTH RIPK4 USP25 B3GALT1 CDH5 ARHGAP33 BAG5 COL17A1 NPHS2 ZNF507 ZNF43 ZNF468 MT1G SEC63 ZNF682 MST1R ZNF701 GNPDA1 SNAPC5 CLK3 DMXL2 NR2F1 TMEM200A CCDC92 SERPINC1 NKTR SKAP2 NUP88 EPB41L5 GXYLT1 DOK5 TERF2IP KLK2 MCMBP PLEKHH3 TTK BOP1 IFT52 MIPOL1 PTCH1 KBTBD6 RAB33A SSH2 UQCRFS1 ZNF711 MAGOH PPP4R3A DLC1 NUDT18 TNS2 FNDC3A MECOM IGSF5 SLX4IP MYEOV CREBBP SFPQ RUNDC3B AANAT TRAF4 CXCL10 CTSE ZNF565 ZNF669 KCNH4 GUCA2B KBTBD2 ZFP37 KIF13B RBM15 ARHGAP11A IQCC MAGEA10 TACC2 HMGB3 MSL1 MEST CHRNB4 BBC3 GSTA4 PPP1R26 LIG3 CORO7 SCN4A MAP3K4 RHBDF2 ZNF22 MORN4 CCDC137 EP300 BHLHE23 TPCN1 MYH3 ZNF224 NFIX THSD7A PLD2 NFYB TMEM64 LTAP1 PTBP2 AUP1 CLIP2 KHDC4 RABEP2 GOT1L1 CASKIN1 PRPF40A OGFRL1 FMNL1 PROSER1 SMG1 ZFC3H1 SIRT1 TRAPPC5 CYREN PARP11 DNAH9 ANAPC1 SEMA6D DDN FBXL7 CDX1 ASIC2 MAT2B IPO9 FAM194C NFKBIB EOGT GATA1 RPL6 PDPN FLT3LG CTSV LYL1 CCDC51 PLTP PDZD7 USE1 NR5A1 HMGN2 GSPT1 ARMCX5 AVL9 UBAP2 HOXA9 KRAS GNAI3 E2F4 VAMP2 MPHOSPH9 SNX1 SEMA6A METTL13 FGF14 CD8B FAM32A PGAP1 HSPB7 SLFNL1 STAB2 GPRC5C TRIM46 ENTREP1 PPM1D SLCO5A1 NLRP3 POTEB ZNF345 DLGAP3 MNX1 TRIM10 CHRNA9 NCAPD2 IMPACT EDNRA BMI1 CLASP1 NDRG2 CHIC1 COX6A1 GPR6 GJA3 TRMT11 CLN3 SPAG1 ENAM EMSY TFDP3 C14orf93 CDC25C RGS20 FBXL4 HIP1 RPRM DOCK11 PPP2R5A MLLT1 SERPINE1 ZNF432 CASP9 SPACA3 ATRN TIPARP CHRM4 TSNARE1 FGD5 KRT15 ANKRD2 PRKAA2 HOXD13 FGF2 ALDH3B2 RABGAP1 EEF1AKMT3 OTP SOAT1 RAMP3 PUS7 VSTM2A SLC39A9 ERCC4 HSPA4 IL21 CRX DES BCLAF1 ACSF3 CIT TST POU2F1 CACNA1E ARHGAP4 CLCF1 DIDO1 UPF3B CD99L2 TMEM40 NAB2 DENND4B CALCB PLK3 EIF3H HNRNPA2B1 GLI1 ITPR3 ZNF611 RFC3 SPIB CNR2 GEMIN7 ITGAM CCND2 GANAB DDIT3 WNT1 PRICKLE3 LTB ZSCAN16 HYOU1 NPR3 LCT PLEC NELL2 MPG ACSL4 ADAM8 OSER1 EDC4 TTYH1 FADS2 CCSAP OXSR1 SINHCAF GPI MED13L EPB41L4B PROP1 FBXO7 CPLANE2 HOXC13 SOX1 CELA2A GLCE SH3GL2 NUP107 C1orf35 EPS8L1 SERPINF2 STAG2 ZCCHC14 ZNF493 MECP2 ARB2A CLEC11A WASF1 PTPRH SATB2 CRY1 FBXO10 ITPR1 PDE3A FBXO11 PLA2G5 ABCA4 GDF9 CYB5R1 ZBTB39 ZNF552 CXCR5 GTSE1 ABCA3 NDST1 ADGRF5 CIRBP EPS8 DCP1A ARSD KBTBD7 RSRC2 ELL3 SANBR TBCA CSTA NOL3 SIRT4 DDX52 BBS1 ARAP1 PLPPR2 FKBP4 TEF NBEAL2 APOOL MAMLD1 DPF1 MAU2 EPN1 DPYSL2 TFE3 ORC4 HNRNPH2 NRN1 PNMT KDM8 ISL1 PPP1R10 TTC22 AMOTL1 HOXC5 IL10RA TSPAN9 NXNL2 LLGL1 SLTM SPRY2 ZNF30 CCL16 RFXANK CFAP74 CHD5 POU4F1 MYT1L CDK6 SMARCA4 ZNF331 ADGRG1 TM4SF1 BANP POLG2 FBXW9 MAST3 PEX1 SLC10A3 HPS6 APOA4 EFHC2 RFX3 MEX3B CYP11A1 TRAPPC12 PAFAH1B3 PROX1 ZFP42 CREBL2 SORBS1 TRIOBP DERL1 ICAM1 DNAH5 GAS6 THUMPD1 XAB2 ZNF14 TGFBR3 RAI14 TIAL1 VPS72 POF1B ADNP CHRND RNF122 SMC5 FOSL1 ZNF134 PMS2 AFF3 DLST KAT6A PRR3 IFT81 ATP6V1C1 PTPRC DNAJC17 AZU1 LRRC74A SLC12A3 DGKB TRIP10 CUBN VRTN HERC4 MTHFD2L ZNF20 YJU2B QSOX1 POU6F1 NEDD4L TGFB3 MYLIP GTF2I HES2 FUT5 CHI3L1 EXOSC9 AKAP10 RBM42 CD86 MFSD1 EZH2 ANO1 CCDC172 DDX19A CDYL DAPK3 INTS8 GTF3C4 HS3ST3A1 CACNA1I SLC7A5 DNAH17 PLS3 KLK11 BST2 TARDBP IKBKB DGKD IL17A AP2A2 BMP7 KCNK2 GTF3C2 DCAF16 LMOD1 KLK1 GRB7 ANKS1A MC1R PSMF1 ZFP36 MEN1 SLC8B1 HNRNPC ECH1 PINK1 F9 SAMD4B POP4 GALP DGKI BTG2 GPATCH1 INHBE TOP2A IFT74 NASP LST1 DNM3 MBD4 USP32 ZMYM3 PLA2G2D WHRN GARRE1 CD7 GDAP1 ICA1L MTR EZH1 CPXM1 LPCAT4 POMGNT2 ZNF415 RPLP0 COL20A1 BRCA2 GLUL ADAMTS3 HNF4A ZBTB40 BCL9 TMED2 BRD3 RFX4 ARID4B ELAVL1 TRAPPC9 ZBTB20 ACTRT2 RANBP3 CNTNAP1 BCHE FIGN KMT2A MAF1 MAFG DEFA6 ZNF473 ARPC1B ABCD4 SEZ6L KBTBD4 BIRC5 DTX4 GRSF1 TINAGL1 CEMIP2 NDUFB7 KRT27 MYT1 PRUNE1 FNBP1L WAC OGDHL FAM3A SNRNP70 GARIN4 MYO10 ZKSCAN7 LAMTOR1 LRP3 LRP12 C8A ARPC1A MAP2 GCC1 RASSF8 LILRB1 S100A5 NAMPT CACNA1S IL26 TCF25 RHOT2 DLX6 FBXW2 ADCY9 RALGAPA1 GTPBP3 RALBP1 CCL11 CD3E LMTK3 SLC7A6 PRRC2A SUGP2 MSL2 GBP7 GP6 PILRB UTP14C TSPYL2 SCGN PIK3R5 ALDH1A2 FZD10 ENOPH1 ADCY1 HIPK3 SLC9A5 DOCK9 CHST9 C1orf116 STARD13 ZNF862 ZIK1 NELFA PXN GZMM ZNF606 SRSF11 REV1 DENND2A SLC2A10 RHBG GGCX RECQL4 MKRN3 ARID1A CLCN6 CYLD HOXC8 TRA2B CRMP1 PLEKHF2 PLA2G2A ZFP2 STXBP3 MED17 RFPL4B MSH2 SLC2A4 LAMTOR3 SDK1 RELB LILRB5 SRRM2 TLX1 NGRN FOXL1 TNFRSF14 CEACAM1 BCOR NR1H2 RPS6KL1 SARM1 YPEL1 NF2 FTO CACNA1B SERPINA7 SLC25A24 BACE2 ZNF81 CEACAM5 RBM12 LAP3 CRHR1 APOA1 MATCAP2 CYBA NSUN7 BCKDHB LCN1 GABRA1 ADGRL2 ATOSB EXOC5 VPS8 NCAM1 CREB3L4 ARID5B SOX2 PAX3 RAB28 FAH FKBP7 C4BPB FAXDC2 SRPK2 ZNF471 METTL18 MYC PBX2 PHACTR2 BCL2 SCARF2 RYR1 BTBD6 KCNJ8 PAQR5 ACTR6 BGN ALPK2 RPAP2 MAN2B2 CENPQ CDKAL1 TBX10 GPATCH2L PRR14 PITX3 ADGRB3 SUZ12 CDH2 UTF1 SLC27A3 GGT5 CACNG2 HCFC1R1 NKD1 ATAT1 RASSF1 CFD GPHA2 LY96 CSNK2B TFCP2 ARL13B FBXO15 CD5 CBLC MYBPC2 PHGDH LRCH3 PCSK5 GATD3 BTN3A1 ANXA7 SMARCC2 ACVRL1 SIX1 GBP1 CCNL1 COQ3 RBFOX2 CDC37 FOXG1 WEE1 CEP76 POU3F2 ERCC1 DOCK4 GHRHR CCDC136 F2 PARD6G CCDC177 RPA1 HDAC6 PTGES ZNF74 BAALC MYH13 SHARPIN BNC1 TSPOAP1 NCOA3 NUP160 PRLR BPNT2 MMP14 ZNF563 MPL KDM2A SSBP2 RSBN1L PNISR DEF8 BHLHE22 ZDHHC24 NEUROG3 IKZF5 MTPAP RHOT1 CRIM1 FGL1 HP1BP3 PBXIP1 MAPKAPK2 CHD7 RABGEF1 NAGPA MIER2 PLIN3 SCRIB SPIN1 NOTCH1 TCF7L1 CYP20A1 OSGEPL1 ETFB EHMT2 RBM12B LRP6 AXIN1 BARX1 CYP26A1 CIAO3 CRYBG2 CACTIN HDHD5 OVGP1 PPIC TNFRSF8 CRY2 TJAP1 ALG12 PPM1E DNAJC7 ZNF136 ZNF140 BMP1 CBX4 FRS3 MMP11 GIPC2 ZNF573 FGF23 CEP192 IER2 EEF2 SLC25A10 MFAP1 MARCKSL1 IKZF2 SECISBP2 ARVCF CXCR3 SRGAP3 PIP EYA2 ELAPOR1 SEC61G KIR3DL3 PRP4K EXTL2 CLDN3 IGF2 CACNG3 GLG1 LAD1 KDM7A PPIL1 STOM HNRNPD MRE11 FEV EDNRB ZNF253 NR4A3 ERMAP ZNF500 WNT5B TOR1B CARD10 PLCG2 GOLIM4 DHX38 GFRA4 CLIP3 GUCY2C ZNF304 WWTR1 NANS GDAP1L1 CREB1 CSHL1 IQSEC2 HSD17B2 LGALSL FBXO41 LRRC4B CD74 MLLT3 DMWD LIMS1 UTP3 DDI1 MMP19 FRYL ELAVL3 PAK3 SLC35A1 EXTL3 LRRC36 DDX55 DNMT3A TH HBEGF UNC45A SLC15A1 ZNF285 DZANK1 PIWIL4 FANCC TPR ZNF133 CTCF ZNF404 RING1 MGMT HEPH ADNP2 NKX2-8 ANKRD27 SMG8 BPTF UPB1 ITGAX YAP1 FGB ATF7 PAX1 PIGK ERBB3 SERPINA1 KLF12 FBXW8 JAM2 ENDOG PLEKHG6 DNA2 PAGE4 IDH3B DTNA MFN1 HOXD1 MEOX2 MIER1 MEAK7 KCNH6 H2AC13 PNN OR6N1 DNAJB1 ERN2 IRF1 CDH24 GRM8 ARAP2 PID1 CAMK2B TIE1 ANKRD13B APOM

Column: 41419_2023_5788_MOESM3_ESM.txt--Unnamed_16
Caption: on five independent GBM expression datasets for all the human TFs [33] (Supplementary Table **S2**)  Supplementary Table S2
Genes (1061): CDH9 ZSCAN9 HBZ HACE1 TH C20orf144 DLGAP2 PHF14 DNAI7 DPEP3 IAPP KISS1 GOLM1 NEK6 CAND1 RAB35 GMNN RNF11 IRX4 NRP2 GH2 URGCP SLC5A1 IRF2BP1 APOBR METTL13 PIGM E2F8 ZNF549 ZNG1A MFHAS1 NEK4 HERC2 MTOR ESRRA SWAP70 EPPIN KRABD3 GTF2F2 TCF15 EIF4EBP2 CEMP1 NIPAL2 FRMD1 DENND4B SPAST SET LFNG ATXN1 CERS4 AASDHPPT PRLR GPR78 EPS15L1 SPART KDM3A CCDC66 DPF2 POC1B ZNF280C POMT2 ITIH5 PLEKHG6 PCDHB11 CASP8AP2 MDM4 GATA3 ZFX H2AC16 NRXN2 HEATR1 WRN PTPRC GRAMD2B BTBD9 SOX9 ZNF45 EEA1 SMARCC2 FLYWCH1 MAB21L2 RAD23A DOCK10 CYP2F1 SLC38A3 TFF3 MAK16 KRTAP2-4 DHX58 ZNF274 HNRNPU MANSC1 CSDC2 CD1B ZNF417 ESRP1 DNAJB1 MIDEAS TEF ZNF135 FGF21 GTSF1L FN1 TBCE PTAR1 DYDC1 SLIT3 HSPBAP1 TNFRSF13B LRIG1 ZNF420 RHOT1 ZNF205 DMWD ISL1 GPRC5A TUG1 RPAP1 GLRA3 RFWD3 GZMM ZNF599 CSTF3 VPS72 DEAF1 CNIH4 ESRRB DCTD CDV3 GRIA2 NHLH2 ALOXE3 KRT4 CPA1 CTC1 DNAAF2 ST6GAL1 FASTKD5 ECSIT OTUD7A RNF180 SRGAP3 HORMAD1 ABHD18 TSSK1B ZNF22 ZNF132 FGFBP3 CNGB3 TOP2B ZNF253 RABGAP1 CDK6 UBE3A CSTA P2RX2 CHMP2A OR51B4 SHLD2 WNT16 CDC7 ZNF568 CPEB4 CAMP ANXA5 GJA4 COMMD10 TMEM248 TANC1 SIAH1 MECP2 PIP DSE DSCAML1 SLC6A2 MED12 FRYL GYPE TAF1 INCENP HEY2 FGFR3 CHEK1 ZNF419 MXI1 EEF2 EFR3B VSX1 ZNF776 CACTIN SAFB ARHGEF11 COL2A1 NCOA6 NIPBL KLRG1 TTYH1 POU2F1 POGLUT1 ZNF133 ZNF14 CNOT3 CHODL PIN1 STX16 IGLL1 SPI1 RIN2 VCL CTDSPL MAP3K8 NEUROG1 PPP6R2 CDH17 DMPK SPTA1 TMED2 IL27RA BTBD3 CBX6 SNW1 CLIP3 SLCO1C1 ETV5 VIPR2 MAPKAPK2 TUBA1A DAGLA INSL3 PHF8 RUBCNL HEATR6 C10orf88 MYCN CAPZA1 CBLN1 SNORC DUSP1 SETD6 MFAP2 ZNF345 POLA2 YY1AP1 MED20 PCSK5 SH3GL1 MAPT CATSPERT AMN PCGF2 LILRB1 OR2J3 ZNF30 SCARF1 OR8S1 MLXIP KDM4B CKMT1A PPIG WSCD1 IGF2BP3 SAP130 MYH10 KCTD20 PPP5C ADGRL1 JAG2 PRDX3 KEAP1 CD79A C2CD4B PLCG1 ITK TMEM39A ZHX2 RBM4 GTPBP2 CPN2 ZNF571 NSD3 ZFP36 GP1BB TTC9 IER3 C4BPB ARNT2 PON3 QRICH2 POLD3 NPNT KLF6 AGO3 FXR1 C1orf94 LSM4 TAP1 DENND5B C1orf116 LHX6 HRH2 POLK CLIP1 DNAJA1 ERCC3 RALGAPA1 MACF1 CLCN6 ADAMTS6 GANAB CIC NAT14 FKBP8 ATP6AP2 PAX3 SPATC1L TM4SF5 BHLHE23 ARHGEF17 CD5 DCAF17 PEG10 EVI2A CSTPP1 PCDHGC3 KLK13 BBS10 RABAC1 LARP1 PLAUR CCT8L2 LRRC17 NUP153 NDRG2 SLC29A2 HERPUD1 P2RY6 CLEC2D ZNF100 CRYBG2 CSNK1E SAPCD2 SUZ12 FXYD2 FGFR4 LIMK1 PPP1R8 EFS CDKAL1 GPD1 SLC35F6 GATA1 IWS1 RFX5 KCNJ9 DPYSL2 CSRNP3 CES2 AQP1 MLX LMO1 CEP76 TFRC BRD2 MYADM ABCF1 SPCS2 PLAGL1 STAT2 MAMDC2 KCNQ1 ZNF564 HCN4 LANCL2 RNASEL ZNF432 PLP1 TWNK HOXC10 KLHL1 FBXO5 MASP1 CEACAM7 CFAP20 ACAP1 CUL2 ARL15 PAPPA CTSB PRKD1 CHRNA2 HUWE1 SMARCA4 ZNF211 LUM HNRNPDL PLCG2 LUC7L3 SAFB2 SEC22A FITM2 POFUT1 NLRP14 APPBP2 DAPK1 SPEM2 KCNJ6 MAU2 PDCD10 RNPS1 S1PR3 ABCC12 SPC25 SLC17A2 RAP2B LRIG2 GLP2R CEBPB ABCA3 GSC CYP2A6 ZNF222 APOH TNFRSF1B PIP5K1A SYNE2 ELAVL1 ELOB CNTNAP1 G2E3 HABP2 PMS1 ZFPL1 DRD4 QTRT1 ZNF347 HDAC4 HDHD5 ZBTB17 CFAP410 NOG CRYAA RAB3GAP1 CD248 BIRC3 MUC4 DUSP15 B4GALNT1 SFRP4 SERPINB5 GALNT6 TLK2 SERP2 ZNF208 MOSPD3 APOLD1 CWF19L1 KLHL7 LHX9 OXSR1 ID4 PHKA1 DDX20 ZFP37 IKBKB SEC14L2 KIF20A CEBPZ SH3PXD2A ZNF527 CPSF1 TJP3 KBTBD6 FZD1 PRRG2 PFKM KCNJ12 TFAP2C DDN BCAN STX6 TGFBR3 IGFBP1 EFCAB6 CXCR3 DZANK1 CNOT7 FNDC3B FAM193A A1CF IDUA P2RY2 HNRNPR GRB7 CRMP1 CRY2 WDR6 TEPSIN MYRF DLEC1 PRPF31 MATN1 SPTAN1 SDCBP CCDC121 ITGA5 NUBP2 GOSR1 RBM12B OXT REPS2 RSF1 TPR EIF4E CDH24 ZBED8L FAM13B GNAI3 ZNF225 CHD6 ITGB8 PRPS2 CSRNP2 B4GALT7 CHRNA6 CCDC88A ZNF528 HIGD2A PRPF39 MLNR RPL36 TGS1 NXPH1 FAM8A1 EVX1 ZNF532 ANKRD35 HAPLN3 ZBTB18 BTG3 TCOF1 DHX40 GLI3 USP33 ADGRA3 NABP1 HOXB3 HOXA6 LRRC2 ZNF462 CD6 PPP2R1A REG1B RALGAPB ZNF16 MYH13 DGKI SEC63 ADAP2 ZNF304 PCDHB10 DTYMK LAPTM4B B3GNT2 ZNF629 EGFR UBTD1 SRRM2 CHD2 TNS4 BDP1 SCNN1A FHL1 PEMT PRR4 CACNG3 ZNF574 CCDC97 ACTR1A LARP6 PRPS1 GPATCH1 GTF3C5 ALPI EIF2AK2 LGI1 CCDC33 LILRB4 PSTPIP1 ZNF256 AURKB PROCA1 COL9A1 CACNA1S TBX5 ANAPC2 ATP2B1 MAGEA9 PUM1 CILK1 OSBPL3 H2BC3 THRB RYR2 DHH NAT1 DPP9 LHX5 NTN3 CDC42EP5 SNCAIP ISCU SLC1A6 NR2C1 ZNF302 MAGED4B BMPR1B ATF7IP ARPC1A DVL2 CCNL2 MYO9A ADAMTS2 CCDC89 PAFAH1B3 ESPL1 AKAP17A TRAPPC8 HMG20B NADK CLTC MAPK12 TFE3 TAB3 PLXNA2 CSK GBP4 ADNP2 FLNC ACTN4 ENAH FNBP1L MRGBP KLHL24 BTBD8 COG5 TREX2 CTR9 LY96 DCN PTCRA YWHAE CST5 FAM76B UBXN4 CDHR2 MT1H IMPA1 KIR2DL4 MAPK7 KLK1 TRPA1 H3C10 GPATCH8 CENPA TBX1 UBE2M TAMM41 PDCL CYP11B1 CSN2 CDH2 CNOT8 RSL24D1 CLCA1 GALP USP10 SLC7A7 MSL2 PSIP1 CD109 DHFR TSR2 ZNF235 GALNT2 TNPO2 PSMD8 UBA52 IQCH HOXD3 MED27 BCL2 ALG5 PYGL PIGF TRIM5 PHC1 NR2F1 HOXB1 SOX2 MDH2 CST3 SYP DBT PDZD7 NXN SPRY1 LNPEP TNKS APOC4 POFUT2 CRABP1 OTUD4 NKG7 ZNF442 TUBGCP3 DIPK2B CHAT ATAD2B VPS52 CSH2 FCGR2B GPR6 MYO15A OR2F1 HNF4A BMP10 PXN SCAMP4 CDC34 THAP11 ART4 PROP1 RAB3IL1 TRIB1 RBBP9 FXYD6 STAT1 NOTCH4 RNF111 HBEGF CBX2 DDC SOX1 UPK1A EMC2 SYCP2 VPS54 FRMD4A GIN1 ABCE1 ZBTB22 ASF1B RND1 AKT3 ASGR2 BASP1 CCP110 CCDC17 HECA HP SPAG1 PPM1B FOXK2 RALGPS2 TMEM156 FLAD1 ZNF8 SOX4 NOP56 BMPR1A MRPS35 PSG1 MOAP1 NMUR1 CAMK2N2 LGALS7 RACGAP1 RCC2 GPR161 FNBP1 FSD1 FKBP5 CC2D1A CLEC14A LIF RNF186 FASTKD1 RARA MMP17 RBM28 BLTP1 INSM2 NCBP1 CAB39 ITGAM MED24 ZFR RBCK1 C19orf25 TMEM200A GNGT1 RGS5 ZNF318 COX6A2 HEG1 CNBP TFG SCT DBF4 PPA2 ELP3 TMEM87A FOXP1 KCND2 PHIP ITPR3 U2AF2 FADS1 HOXC9 RFX3 PTPRB SREBF1 PIM1 SLC9D1 MGAT1 ORC4 AK5 ZNF701 DOCK6 HNRNPA2B1 FTCD SIM2 DOT1L KCNJ11 CRX PDS5A ZNF197 MUSK AP1G2 LPA RAB1B FCHO2 POLE3 C14orf132 LIN7C SMIM8 CACNA1I PRM3 MAD2L1BP SLC6A4 SLC15A1 MEOX2 MTA3 FBXO36 SRSF11 NOVA1 HTR1B PRDM14 CAVIN1 CD96 ADAMTS12 AZU1 CHD7 HRC ACVR2A MID1IP1 RNF34 INTS12 PDPN TINF2 GTF2A1 PRDM9 MYH1 CYBB FCGBP PROZ PRRT2 GRAP2 CPN1 NUDT11 COMMD2 SENP7 MNX1 TGIF2 DCBLD2 HIBCH CEP112 SRY PRODH2 TRRAP UTP15 MGA ESRP2 RAB33A CD1A ATG2B NOD1 VASH2 KCNG4 DNAJC24 CDH6 CUEDC1 STBD1 NUP160 CYP4A11 KRTAP4-11 SIGLEC8 IRAK4 HOXB9 TFIP11 PFN1 GRM6 SERPINA7 CBFA2T3 RBM42 DLX6 TRIM15 FAAH EGFL7 VXN LRBA MATR3 GPC6 PKLR SLC16A5 PMS2 H3C7 SLC17A9 TLX1 MYO1C PINK1 KCTD13 GTSE1 CARD16 DEF8 SBNO2 TMEM40 STAT3 ADRA1D LYAR FADS2 FNIP1 MAP10 MMP11 FES ANXA2 ZNF510 NOTCH3 GP6 LRP5 USP21 CREBBP ARHGAP20 H3-3A COMMD4 ARHGAP24 TIMP1 ASPM PRR15L EMC1 TNFRSF6B USP34 EFNA2 LUC7L2 LMNA BAZ2B ATP1A3 FAM184A SOCS4 MYB RUFY1 CA5A FEZ1 ZAP70 PCGF3 SLC25A42 TCF7L1 HOXD8 POLR3B RTCA KCNC2 DENND2A CYP24A1 UQCC1 TGFB1I1 HOXD11 KIDINS220 PLAA NDUFA5 GTPBP4 BRCA2 IDH3B CNP UROD HOXC6 USP7 POLG2 TMEM260 TJAP1 DCP1A IFI6 NMRK2 C1R KIF11 ARHGAP30 AURKA ARVCF LMNB2 NET1 TBXAS1 FOXE3 DENND1C CA11 HOXD10 CENPU KAT8 RANBP2 FMO5 SLC7A6 MEX3A CEP97 RUNX1T1 SKAP2 NFKB2 TSNARE1 TMPO ASPN COL5A3 PHACTR2 PRPF40A KDM3B PABPC1 AGO1 TERT GSPT2 SYT17 DDR2 TRIM31 CEP170 BORA HIPK3 PUM2 UBA7 TUT4 MYO5C SHD POU6F1 MAP4K5 VPS16 ZNF43 ZNF552 MARF1 ZNF471 ETV1 HOOK3 ZNF154 SUV39H2 UBE2S CCL2 OBSCN AP4S1
